Paper: PMC8154993 (part 4 of 4)
Source: Rummagene, which extracts columns of genes from supplementary tables. Genes are given as human symbols even where the study used another organism, and not in the table's order.

Column: 41598_2021_90424_MOESM1_ESM.xls-Table_S9-Unnamed_10
Caption: GSE24371 and GSE49261 associated with MM were retrieved from publicly available GEO repository (Table **S1**)  Supplementary Information 1
Genes (50): SLC29A1, SLC25A36, RACGAP1, TICRR, BAZ1A, LDHA, IFNAR2, PMEPA1, ASNS, GLO1, BTAF1, HNRNPA3, TRAK2, SERP1, SMOC1, IGF2, MME, RPL15, GMPS, SLC6A8, MCM7, DSCC1, CYP1B1, TPM4, SHMT2, ARCN1, XRN1, USP15, GNAI1, MBOAT2, XBP1, AURKB, PELI1, MMP9, RAPGEF2, TRANK1, C2CD5, SLC16A1, TPX2, DKK1, HSPA13, TSPAN3, ASPM, MIA3, KDELR2, PPP6C, FGFR1, DUSP5, GPR137B, CCDC117

Column: 41598_2021_90424_MOESM1_ESM.xls-Table_S9-Unnamed_18
Caption: GSE24371 and GSE49261 associated with MM were retrieved from publicly available GEO repository (Table **S1**)  Supplementary Information 1
Genes (15): TUBB, PHACTR2, LAMC1, TMBIM6, REL, NFIA, ANLN, CCNA2, DDX5, CLIC4, MSH6, SLC38A2, TBL1XR1, BTG2, TRPS1

Column: 41598_2021_90424_MOESM1_ESM.xls-Table_S12-Unnamed_1
Caption: GSE24371 and GSE49261 associated with MM were retrieved from publicly available GEO repository (Table **S1**)  Supplementary Information 1
Genes (370): RPL18A, SUMO1, RPL10, BCAP31, SF3B1, YWHAE, PCLAF, YWHAQ, RPS16, RPL12, ATF2, RPS27, UBE2I, RPS27A, MCM3, MSH2, RPLP2, ETS2, CUL1, TERF2, HSPA1A, MEPCE, PLK1, HSP90AA1, YBX1, IRF2, TUBB, EIF3K, NAP1L1, RPL11, VCL, LDHB, LRIF1, RPS11, YWHAZ, DNAJB11, TK1, IGF2BP2, RPL24, EGR1, MSH6, UBL4A, CCNB1, HNRNPA0, KPNA2, RPL18, HNRNPM, PABPC4, TUBA1C, CCT3, ALDH18A1, HMGB2, TUBB2A, TSC22D3, PPP1CC, RRM1, RPS15A, PRKDC, HPRT1, HIPK2, MYC, PRDX2, RPS28, EIF6, DOCK5, CUL2, HNRNPU, DYNLL1, CEBPB, EIF3I, GANAB, SURF4, CDK1, CDC6, MDM2, HNRNPK, TCP1, SAMHD1, VHL, PRKCZ, VIM, TPM1, UBD, ACTN1, EIF4A2, EEF1A1, RACK1, RPL37A, CREBBP, TP63, CDC7, CIRBP, DCUN1D1, IL7R, HDAC3, IKBKE, SIRT1, RPS13, A2M, CCT6A, STAR, RAG1, RPL19, PARP1, ACTB, UBC, EIF3E, RPS5, COPS6, RPS23, RBX1, LDHA, EIF3L, RB1, IRF4, TNFRSF1A, VDR, RPA1, CNBP, MYL12B, MAGED2, SNRPE, RPL7, TP53, MMS19, ARRB2, CDK9, CD4, S100A9, PPP2CA, SKP1, PABPC1, TUFM, HSPD1, E2F1, NOP58, UBXN6, IFNAR2, HNRNPH1, CSNK2A1, RPL30, RPLP0, HAX1, ARF1, MCM6, AURKB, SP1, SRSF3, RPS18, SLC3A2, CCT8, STAT2, CUL3, HSP90B1, IRF1, CUL4A, DDX5, HSPA8, CBX5, ARRB1, AHR, JUND, SNCA, CDKN2A, EIF1B, LMAN1, RPS25, ITGA4, MAPK13, MCM7, MBP, BCL6, PINX1, MAPK14, UBB, RPL38, FBXW7, CDC20, HDAC2, PCNA, H2AX, FOXO3, ATF3, BUB1B, CSNK1A1, NPM1, NDRG1, RPL8, NFIA, RPL9, CCNA2, EIF3M, SMARCAD1, FOS, SSR3, RPL7A, ENO1, BRCA1, PTGES3, NFKB2, FHL2, IQCB1, PTP4A3, YWHAG, TRMT112, GAPDH, SMAD2, EIF3A, KCNH2, TBK1, TAL1, EGFR, HDAC1, RCC2, MAP3K3, NFKB1, CALM1, ANXA2, CDH1, MYO1D, PRDX4, TLR4, JUN, EEF1G, RELA, CSNK2B, FBXO6, PAXIP1, CEBPA, MYO6, HDAC5, ILF2, SUPT16H, RPS14, TLN1, DNAJC10, PDIA6, PPIB, CHAF1A, NFKBIA, COPS5, RPS4X, CANX, RPL10A, APP, TUBA1B, LMNA, RPL32, STAT1, SSR4, CCNC, NCOA3, XRCC6, BTF3, CFLAR, SSR1, RPL3, LIMA1, PHGDH, TRAF6, SUMO2, CCT2, CAND1, EEF1D, NEDD8, RPS8, RPS7, ESR1, LRRK2, SMAD3, DDB1, SND1, RPS6, GSK3B, RPS20, RPL35A, MYL12A, BABAM1, STAT6, SHC1, PSMA3, NME1, RUNX1, RPLP1, AURKA, HLA-B, RPN1, PPP2R1A, BLM, HNRNPA3, SFPQ, RPS15, SRRM2, RPS3A, USF1, FN1, CCT7, MAPK3, CDK2, TOP1, ATP2A2, EEF1A2, NONO, VCAM1, SEC61A1, DHX9, H4C1, EIF3H, GADD45A, RPS24, COPS2, CUL5, RPSA, RPL27, CDKN1A, CAV1, TGM2, ORC1, MORF4L2, RPS27L, RAD21, STAT3, SMAD5, IRF9, CHEK1, RPL15, SF3B3, RPL14, AR, EP300, HSP90AB1, EEF2, VCP, ELAVL1, EEF1B2, SNRPD2, HSPA5, IKBKG, CALU, GNL3, AKT1, PXN, PAN2, RPS3, CFTR, AP2M1, XPOT, LMNB1, INPPL1, EIF2S1, TUBB4B, TNFRSF1B, MAPK6, ATM, CCT5, STUB1, RPL34, MYB, IGBP1, RPS19, P4HB, PRDM1, MDC1, RPL4, CLINT1, ZYX, DDOST, CDC25C, REL, MCM4

Column: 41598_2021_90424_MOESM1_ESM.xls-Table_S12-Unnamed_6; 41598_2021_90424_MOESM1_ESM.xls-Table_S13-Table_S13_List_of_hub_genes_targeted_by_number_of_miRNAs
Caption: GSE24371 and GSE49261 associated with MM were retrieved from publicly available GEO repository (Table **S1**)  Supplementary Information 1
Genes (394): ITGAM, RPS5, RPL14, TAL1, PPP1CC, PHF1, RAB14, SMAD5, ELL2, S100A9, MYL12B, ARF1, DDOST, STX5, RPL10, ARRB2, MYL12A, ATM, HDLBP, XPOT, GADD45A, TLR2, TUBA1C, MAPKAPK2, FYN, WDHD1, EIF3L, RIN3, PSAT1, FBXO2, IL6ST, CCT6A, HNRNPA3, ANXA2, FCHSD2, KIF13A, SRPRB, SSR4, REL, EEF1A2, ATRX, DOCK5, TAF7, SND1, RPN1, NOP58, LMNA, MCM4, RRBP1, RPL37A, ACTN1, LMAN1, SNCA, DST, IRF9, TLR4, CIT, VCP, RPLP0, DUSP1, SRI, CHAF1A, SLC1A5, SSR3, BRCA1, RPS25, MAPK13, USP15, PLK1, UBAC1, UBE2H, HMGA2, TMSB4X, PRDM1, SKAP2, KCNH2, BAZ1A, EIF3H, TJP1, AURKB, NCF2, PRKD2, TFDP1, GTF2A1, RPL8, POLR2H, STRBP, MORF4L2, DYSF, SSR1, LRIF1, HOXA10, SERTAD1, CD36, CDK5RAP3, NR4A2, LDHB, NEB, RPL4, DNAJB11, PPIB, PLAUR, RPLP1, SEC61A1, ENG, CIRBP, ABCB1, A2M, RPS14, RPL10A, PCNA, RPS28, SLA, ZEB2, PSEN2, PTP4A3, LMNB1, ITGA5, CLINT1, ENO1, TRIP11, RPL30, SGK1, NME1, ITGA4, NFKBIA, MMP9, DNAJC10, NDUFAF1, NOL3, SURF4, PARP1, VRK1, TPM1, PTGES3, CNOT1, EEF2, MCL1, EGR1, ASAP2, RRM1, P4HB, PDIA6, HMMR, JUN, RFC5, RPL7A, TUBB2A, VCL, SLC2A4, BLNK, MRPL53, EIF1AX, RPS20, FBXO7, GMPS, ATP2A2, NSF, IRF4, PRDX2, EXO1, NFIA, RFC4, MPP1, TTK, ORC3, CKAP4, GRB10, IQCB1, GANAB, RPS4X, APAF1, PPP6C, STAT2, VDAC1, SNRPE, EEF1A1, LDHA, RPL27, ZYX, RPS11, USF1, RPS15, FLT3, HP, IRAK3, HSPA5, RPLP2, CKS2, EFS, MCM6, NME2, RPS19, BCAP31, DDB1, EEF1G, ALDH18A1, DUSP10, RPL18A, CDC7, EIF5, DDX24, MAP3K10, FHL2, HSPA8, ANKRD28, RPS8, TFRC, FOXO3, CD4, IFNAR1, HIPK2, HEY2, EEF1B2, HPRT1, FGFR1, LPL, CCT7, SHMT2, HYOU1, VDR, UBA52, SLC25A4, RPS3A, RPS16, TONSL, NCAPD2, SF3B3, CALU, CANX, CDK1, TPM4, RPS13, IKZF3, CDC20, EPB41L1, BUB3, RPL9, SUB1, LCP2, HSPA1A, ARRB1, CFLAR, SRSF3, HMOX1, RAG1, CEP97, PHGDH, IL1RAP, TOP2A, EIF3M, SLC3A2, HNRNPH1, EIF4A2, TGM2, SP100, MSH6, LYST, RABAC1, RB1, MCM7, SUPT16H, MYB, RPL7, BTF3, EXOC1, DYNLL1, IRF2, DEK, TSC22D3, RPL11, MEF2C, RACGAP1, STAT1, NRIP1, AHR, MAGED2, COPS2, HERPUD1, NCOA3, CAV1, ERLIN1, RPL15, IL7R, RPS23, GNAS, CDKN1A, RPL18, HAX1, TRMT112, JUND, PDGFRA, RPL35A, RCC2, ROCK2, ATF6, MTDH, RPL19, CAPN2, FBXW7, EIF3I, SCHIP1, FCGR2B, RPS3, LIMA1, MLLT3, ILF2, SAMHD1, COPS6, RPL3, HMGB2, EEF1D, RPL38, HSP90B1, MKI67, RPS6, HOXA9, GNAQ, MYO6, STT3B, OGT, RPL32, MYO1D, IGF2BP2, PABPC4, ORC1, SF3B1, VCAM1, RAB1A, EZR, NRAS, CDC25C, RPL12, RPSA, ETS2, RPL34, CENPE, YES1, RPS7, ANAPC16, ETFA, UBC, RPS18, IGBP1, RPS27, EDF1, STAR, CNBP, DDX5, CCNC, CSNK1A1, ASNS, RPS15A, HSP90AB1, MME, CCNA2, ARMCX3, TBL1XR1, POLD1, MBP, KPNA2, IL4R, PRDX4, TXN, RCN1, EIF3K, IFNAR2, MSH2, PPA1, CDKN2A, IRF1, FANCD2, SRP68, IL1R1, CD81, PTPN12, CENPF, CCT8, BUB1B, TPX2, GNL3, TUBB, ADAR, PELI1, LYZ, PDIA4, EIF2S1, RPS27L, PRDX5, MCM3, RFC3, PRKCZ, PTK2, ATF3

Column: 41598_2021_90424_MOESM1_ESM.xls-Table_S13-Unnamed_18
Caption: GSE24371 and GSE49261 associated with MM were retrieved from publicly available GEO repository (Table **S1**)  Supplementary Information 1
Genes (7): REL, TBL1XR1, MSH6, DDX5, NFIA, CCNA2, TUBB

Column: 41598_2021_90424_MOESM1_ESM.xls-Table_S13-Unnamed_19
Caption: GSE24371 and GSE49261 associated with MM were retrieved from publicly available GEO repository (Table **S1**)  Supplementary Information 1
Genes (6): JUN, HMGA2, NCOA3, MCL1, KPNA2, LMNB1

Column: 41598_2021_90424_MOESM1_ESM.xls-Table_S14-Table_S14_Candidate_biomarkers_mRNA_for_multiple_myeloma
Caption: GSE24371 and GSE49261 associated with MM were retrieved from publicly available GEO repository (Table **S1**)  Supplementary Information 1
Genes (1351): DDX47, NRXN2, COTL1, SLC6A8, ITGA3, TUBA1C, SYNRG, BCL7A, AFTPH, PREPL, RPL35, ZNF43, HSPA13, SETDB2, HBEGF, MRPL50, STARD7, ETFA, GPR137B, PARP9, OLR1, NANS, LCN2, ESPL1, MCM3, ATP6V0E1, SRP68, NRGN, ZFAND5, ERI2, CD96, CPNE5, YKT6, PTGES3, FGFR1, FHL2, CXCL16, CREB3, CSGALNACT1, HNRNPA3, TMEM62, TLR2, CXXC4, RAB7B, SDC4, BIVM-ERCC5, SLC38A1, CCNL1, PLK4, CYP1B1, WDR83OS, MRPL53, PYGL, CABLES1, EEF1A2, TMED10, TC2N, MSANTD4, SGO1, PELI1, STEAP3, B4GALT3, NOC3L, UBA5, AUNIP, PSTPIP2, SSPN, ANXA3, POLR2H, RPS15A, TMT1B, IGBP1, HES6, CTSW, GFPT1, EIF3I, DUSP1, SUB1, CYP4F3, SLC40A1, FNDC3B, NDUFA1, SLC45A3, STRBP, RAG1, CLPTM1L, ITGAM, SPCS2, RPS18, MCM6, DNAJB11, PSMB7, TENT5C, SLC25A46, NHLRC2, TMEM59, MAML3, PLPP4, MS4A3, SERINC1, CCL20, GNL3, CNRIP1, HACL1, STAB2, BTLA, NME2, IDS, CNTN1, RPS19, F13A1, TOR3A, MLEC, SEC61A1, IL1RAP, POU2AF1, RPL18A, ZYX, SLC43A3, CA2, TSPAN3, IL1R1, VRK1, RRM1, ABCA13, GLCCI1, ARHGEF10, BTBD3, FCRL5, ELOVL6, DNAJA4, PMP22, SURF4, DDX5, PARP14, EIF2S1, COG6, PDIA6, TTK, SLC2A4, TRPS1, IRF2, AK4, CNBP, DERL3, ITGA4, ASS1, RNF217, PMM2, CPEB4, PRKCZ, KIF26A, ARCN1, ETS2, MCL1, SLFN11, ANKRD22, HERPUD1, SEC23B, NFKBIA, S100A3, TMEM205, IL4R, MLLT3, ZCCHC2, ENTPD7, GOLPH3L, EIF3CL, WIPI1, CAT, BEX1, RPS8, GLIPR2, HOOK1, SRSF3, IRF9, PCED1B, ZNF275, UFM1, MPP7, ATF7IP2, EHD4, DPP7, TLR4, PPA1, TAPBPL, STAR, EREG, ALDH18A1, PFDN5, GUSB, TMC7, ATAD5, PDE3B, RPL23A, CD274, HNRNPH1, SKAP2, ANXA2, LILRB2, S100A9, SGK1, URGCP-MRPS24, RARRES2, HBQ1, TMBIM6, BMP8B, CRYZ, UFL1, CCL3L3, CSNK1A1, STEAP4, POLQ, RPS13, SEC11C, ABCD3, RPL11, SLC7A1, FLT3, EPOR, SNCA, SLC50A1, MAPRE2, HMCES, ATP2B4, TCN1, NBEA, EPM2AIP1, TMCC3, ELOF1, LMNA, ANLN, MMADHC, BLZF1, TNFRSF21, HLA-A, CLEC12A, TMEM243, ENTPD4, CCDC117, RPS15, TAL1, SLC10A4, FKBP14, SYK, DDOST, ENO1, EEF1G, YBX2, GRK5, CNKSR3, RPL41, MEX3A, ERGIC1, OS9, NARS1, XRN1, SLC25A23, PSMB3, CCL3, H4C15, ZNF383, ESCO2, AGFG2, SERTAD1, PDCD1, SPRR1A, FBN2, RAB36, GINS2, MYL12A, SLC3A2, FCRLA, STARD5, CRIM1, MAGED2, SLC16A1, CDKN1A, RAB27B, CP, SLC22A15, MAGEH1, ALG9, CYB5R2, H3-5, RILP, TF, WASF1, KPNA2, ITM2C, ASXL2, SERHL2, NMNAT3, NR4A3, TBL1XR1, CLEC7A, CENPU, PPIB, GNA15, ZNF460, PTGER4, SUPT16H, STT3B, NKG7, GRAMD1B, PRKD3, AEBP1, UHRF1, SYNE1, RPL30, COPS2, NOP58, GCLC, SLC39A7, CHST15, SACK1F, ANGPT1, RABGGTB, VCAN, ALG8, SLC25A4, BAHCC1, FZD6, MMP8, LRIF1, IFITM1, PARVG, NRAS, UFC1, NDNF, CKAP2, CEACAM6, TAF7, YIF1A, RPL29, LYST, NFIA, PTPN22, SLC25A36, RAB14, SHMT2, TMEM217, RPSA, A2M, COX7A2, CFL2, TTC39C, B3GNT5, SLC27A2, PIM2, RPS3, HNMT, SAR1B, SND1, ESD, MARS1, RABAC1, SLC39A8, BUB3, DOCK10, FBXW7, IL18, KRTCAP2, CFLAR, KIF11, KCNA2, ATM, CXCL2, PHACTR2, FNBP1L, IGF1, BHLHA15, SELENOT, UQCRC2, SLC39A9, HP, SEC61G, HSPA5, RWDD2A, GRTP1, SACK1D, CYTL1, GADD45A, TFR2, ERMAP, SSR4, ANKRD28, PPBP, TRIM6, RPLP1, SCRN1, SSR3, MYO6, LDHB, TOP2A, ANKS6, TARS1, RGS18, LAMC1, SMO, OSBPL3, FCHSD2, SESN2, H2BC21, TRMT1L, ELL2, USP15, CDC7, RPN1, TMEM198, TMEM109, RAB1A, MOXD1, RNASET2, ZNF253, GRAMD1C, CD79A, RPL32, PRDX2, KIF15, CDK5RAP3, HYOU1, KIF13A, S100A12, HADH, YIPF3, LRFN3, HAX1, DERL1, GCC2, CD81, SORL1, SMIM24, MARCHF6, STRADB, ATRX, IFNAR2, UBA52, SDC1, FANCD2, SSR2, DCTD, ATRAID, UQCRQ, GNG7, HSD17B12, CD58, IFNAR1, PDGFRA, RPS25, ATP2A2, KIF20B, AURKB, NPW, CA1, MACROH2A1, STX5, ARMCX3, BAALC, RRAGD, EXOC1, RPL18, EEF2, VNN2, RPL7A, RPS27, SRBD1, DEPTOR, IFI16, COL23A1, TMCO1, EEIG1, FBXO16, MRPL3, SEC23IP, CLIC4, MNS1, RPS4X, TPX2, EIF3L, RPL4, CDV3, OXR1, CD24, PARM1, DDX24, FCAR, MMP9, RPL38, IFRD1, NT5C3B, BICD1, LYSMD3, TEX30, AK1, VPS36, VDAC1, G0S2, NADK2, PLK1, TRIP11, ISCU, UBAC1, TIMMDC1, CYFIP2, KLF2, GCSAML, HMGA2, TONSL, CIT, GAS7, DERL2, FUT1, RRBP1, CLEC4D, GAD1, PTPRC, RCC2, C2CD5, ORC3, CKAP2L, RACGAP1, NSF, H2BC18, SLC1A5, CDC26, SERPINB8, IGF2BP2, ARPC5L, WBP4, JUND, MEI1, CENPV, ADD2, CCT6A, APAF1, EI24, VOPP1, CD200, ALDH1A3, KDELR2, ACADM, DYRK3, ERAP2, RFESD, RAD51AP1, ZNF429, GTF2A1, ATP1B2, TSPAN2, OGT, ZNRD2, ABCG2, ILF2, ARHGAP42, MGAM, ZNRF1, ARHGAP24, GXYLT2, SEC14L1, HLA-DPA1, CCNG1, CYP2R1, VAT1, HEXIM2, PPM1K, LSR, FRZB, AZU1, GLO1, SETBP1, GJB6, NUDT1, ARRB1, AOAH, SLC25A21, VCL, CMAS, MORF4L2, GPR65, MRPL24, MSH6, PSEN2, CYTIP, CUTA, CHAF1A, P2RY1, ODC1, CHMP2A, VAT1L, GBF1, TPM1, PTGR1, PJA2, CALU, ERN1, NME1, ZNF256, EVI2B, RPS16, GLDN, RPL10A, NCEH1, GOLM2, RNF152, STT3A, REL, MKI67, AHR, ARHGAP22, ASAP2, ZNF438, ATP8B2, PSMA4, LMAN2, EDF1, ARF4, HOXA10, GNAS, NDUFAF1, GNG11, LPL, PDE4A, DYSF, EIF4A2, POGLUT2, TFEC, DOCK5, RPS27L, RAD54L, COPG1, MSH2, TARP, COPZ1, SEL1L, RILPL2, SCIMP, YARS1, NDUFB4, ACP3, RAPGEF2, NCOA3, TROAP, RPL15, RPL19, HEY2, BAZ1A, CCNC, NDUFS5, PROK2, TFRC, GLT8D1, EIF3M, H2AC6, CD180, MIMS2, LHFPL2, CYB561, DSCC1, PABPC4, TMEM258, LPIN1, DENND5A, ZNF706, RPS14, IKZF3, ZNF616, GAS6, COPS6, SPTLC2, RNASE2, FBXO2, RACK1, BIVM, MPL, CST7, TSLIG3A, KLHL14, AIF1, CAV1, GLRX5, HGF, TMED2, GPSM1, FBXO7, SACM1L, SLC1A4, TMEM147, CD38, HAL, COX6B1, ZNF322, SSR1, LIMA1, HDLBP, DPAGT1, OLFM4, ETFRF1, MTO1, BTF3, TYROBP, P4HB, SLC46A3, PCNA, C3AR1, ITGB2, IDH3A, SERPINB2, FGR, CHI3L1, ITGAX, TM9SF3, H1-2, SYVN1, DENND4C, SERPINF1, LPGAT1, PTK2, IL7R, SPAG4, PAIP2B, RHOH, RNF125, PAIP2, RAB32, METAP2, MPC2, DNAJB9, COX14, IDH2, BCAP31, LY9, CHD9, HMGB2, MCM4, CYBRD1, RPS28, CLDND1, TICRR, CADPS2, MCM7, CREB3L2, KRT13, MNDA, SKIC3, ZNF675, YPEL5, PTPRE, SLC2A14, SLC35B1, RPL27, LTF, B2M, VDR, PXK, REEP5, PARP4, ABTB3, GAS2L3, DKK1, NDC80, PRDX4, CAPS2, DIPK1A, LMNB1, SLPI, CD226, MYEOV, MAP4K3, MANEAL, KATNAL1, PRCP, SESN3, ERGIC2, TSC22D3, IL6ST, SRPRB, PERP, TXNDC15, SUCLG2, NREP, PTP4A3, EIF5, FUNDC2, KLHL6, OBI1, HSP90AB1, KCNH2, AQP3, GNG2, SMOC1, WFDC1, LSM10, METTL5, EMC4, CPM, FZD5, SHTN1, LMBRD1, CYSLTR1, ERGIC3, ANAPC13, GPBP1, PMEPA1, PSMD14, MYO1D, EEF1D, LY96, PELI2, ST6GAL1, B3GALNT1, TRAM2, SIGMAR1, WFS1, RPS20, PLAUR, RAD54B, KCNK5, TMOD1, TP53INP1, RB1, CD68, SLC41A2, MYB, GBA2, MAN1A2, MAMDC2, UBC, MOSPD2, MBP, TBCEL, TMT1A, RPLP2, IFI6, PRKCH, GADD45B, MYL12B, DEK, CD48, PNKD, PCMTD1, SPCS1, POU6F1, EEF1B2, DEPDC1, PIGM, NOL3, KLHDC2, EEF1A1, OSBPL10, ABCE1, KYNU, PLEK2, NCF2, LDHA, RPL35A, TPGS2, MAGT1, RPL9, ART4, ZNF215, DENND1B, HHEX, GNAI1, MIB1, ITGA6, GLRX, HPRT1, ZNF521, PHGDH, EIF3K, FAM3C, KIAA0040, KRCC1, CDKN2A, TCTN3, EGR1, DNAJC10, ZNF385A, STXBP6, LPCAT2, DMXL2, COX7C, CRISP3, UBE2G1, CLK1, GMPS, DHPS, MX1, CDC25C, LSAMP, SF3B1, NDUFB5, XPOT, EIF3H, PSMB4, RIBC2, FAM174A, TFDP1, HLA-DQA1, PRKAR2B, TJP1, COXFA4, AIG1, PSMA6, RPL8, SLA, SLC16A9, VCP, HARS1, KIF4A, OSTC, RIC1, RNF122, HEBP1, SEC61B, SAMHD1, ZEB2, ERLIN1, ZFAND1, CD84, TGDS, DNAJB5, ARF1, PARP1, TMEM156, CSTA, PARPBP, TUBB2A, MAN1A1, CHL1, SLAMF7, COPA, LTN1, MINPP1, ST6GALNAC1, HIPK2, GP1BA, PGM3, EXO1, IQCB1, PAQR6, APOC1, TAC3, MTDH, RPS3A, OSBP2, SEC24D, RNF182, PRSS16, KLRD1, KALRN, IARS1, ERCC6L, NUF2, GPR183, H1-5, AIM2, TXNDC11, POLE2, ASNS, FCGR2B, TPD52, BTAF1, RAB3IL1, RHBDD1, HIGD2A, XBP1, ZNF217, DST, NRIP3, CR1, CDC42EP4, CCDC85C, PRELID2, SLC25A37, SPCS3, GANAB, PPP6C, NDUFV1, SLC38A2, ARPP21, CEP170B, FICD, SPA17, LILRB1, CPA3, MEF2C, HMOX1, CNOT1, YBEY, HLA-DMA, MAPKAPK2, DDB1, TMEM44, PIK3R5, MAPK13, PIGQ, CDA, EZR, SGMS2, TPM4, WDR6, STAT1, TST, MAN2A1, LENG8, VANGL1, NEU1, JAGN1, CDC42BPA, SLC71A1, HLA-E, RPS5, NFE2L1, VCAM1, SP100, ARRDC3, CEP97, TRMT112, FYN, SPIN4, DYNLL1, PHF1, COX5A, MRPL20, PRDM1, PRPS1L1, LDHC, MTHFD2, DYNLT5, MYO1F, PSME2, MGST1, SLC1A3, CIRBP, ISG20, NEURL1B, CD4, ZNF618, ESM1, IRAK3, ITGA8, SPC24, RALGPS2, BUB1, SERPINB1, LAP3, MBOAT2, AKR1C3, LIN7A, ARPP19, CEP152, CYYR1, PSMA1, CDCA4, PLXDC2, RFC4, SERP1, CCNA2, DMTN, GASK1B, RPL12, NDUFA2, UXT, CHRDL1, LAMP3, AUP1, MTRR, PATJ, NTN1, MPO, C5AR1, RFC3, TXNIP, EIF1, ZNF721, FRY, HYKK, CCNB2, ZNF860, ATF3, SLC29A1, DUSP10, CTSG, NFKBIZ, EIF1AX, DLGAP5, ARNT2, BUB1B, BMP6, WDR89, TIFA, TNFAIP6, TUBB, ST3GAL6, CD36, RPS7, PNMT, MTFR2, ZNF850, ASB9, CKAP4, WARS1, TM9SF1, HCAR2, ALDH1A1, PIWIL4, BHLHE41, RTTN, EPRS1, SPIC, TRIM69, ELANE, CDCA3, TXN, TNC, SLC33A1, SARS1, SYTL4, UBE2J1, USF1, RPS6, JUN, MCTP1, NRIP1, SLC5A3, ATP7B, RPS11, DENND5B, WDHD1, TRAK2, CANX, PDIA4, RPL14, PECAM1, JAML, ATP5F1B, CTSH, NDUFAF4, EMC7, ATP5F1A, RFC5, FZD3, MIA3, PHC3, RNASE6, TNFRSF17, PRELID1, NR4A2, CENPK, ITGA5, RPL17-C18orf32, ARRB2, PCDHB11, TNFSF13B, CENPF, CDC20, STAT2, FAM124B, SNRPE, LEPR, ACTN1, ASPM, CASP1, PAOX, PRKD2, PAQR9, CCT7, NEFH, RCN1, EXOSC8, TRAM1, ITPR3, FAABTP, TUBAL3, CXCL1, ATAD2B, CXCL12, OBSL1, MEST, ZBED6, RPL10, NCAPD2, FBXO10, RPLP0, E2F8, ST3GAL5, ENG, EPHA6, SF3B3, ADAR, HSP90B1, RPS17, CLINT1, TMED4, IZUMO4, TIMELESS, KCNN3, NEB, COX6C, ZC3H6, HSPA8, ZFP62, EFS, MPHOSPH8, MPP1, H1-10, XK, IRF1, GRB10, SRI, MIS18A, LYZ, CKS2, ABCB1, EPB41L1, VPS51, BTG2, IL1A, ANAPC16, LAPTM4A, MME, CENPE, SMAD5, SLC22A4, RHOB, PRDX5, SIRPB1, CCDC28B, INPP4A, BLNK, ARL2, ELL3, F5, BET1, SYT1, TRANK1, RPL39, GPSM2, BORA, HOXA9, TMEM71, HINT1, UBALD2, POLD1, SLC28A3, IGF2, RPL34, ATF6, BLOC1S5, ZMPSTE24, RPL36A-HNRNPH2, SP140, RSPRY1, KLF6, GPD2, GNAQ, FABP4, ROCK2, SLAMF1, UROD, PTX3, GRK3, RPL37A, SCHIP1, SLC14A1, IDE, GCA, ANPEP, YIPF5, TSPAN31, FOXO3, JCHAIN, DNAJC1, ZNF585B, CTSE, ZNF260, HDC, IL7, ST8SIA4, PPP1CC, NAXE, GPRC5D, UBE2H, PTGER2, PCBP4, RPL7, LRRN1, ORC1, RPL36AL, ZNF737, UBXN4, HMBS, YES1, RPL3, PLA2G7, HAUS6, EBF1, UAP1, LCP2, SUMF2, EIF2AK3, ACADVL, TMEM39A, BRCA1, LMAN1, RPS23, SYCP2, SRPRA, PNOC, STRIP2, SLIRP, PSAT1, TAP1, DNAAF11, RIN3, SPTLC1, COPB1, SULT1B1, MAP3K10, HIP1, EMC2, CD3G, DUSP5, RCBTB2, HPS4, TGM2, BBC3, PTPN12, IRF4, PLAAT3, NLRP3, DIPK1B, ANKRD36, CAPN2, TRIM59, NME4, SEC63, SPAG5, HEMGN, SMIM7, SCAMP5, CDK1, CCT8, KIF20A, HMMR, OLFML3, SUPT20H, DEFB1, ICAM3

Column: 41598_2021_90424_MOESM1_ESM.xls-Table_S15-Table_S15_Common_molecular_biomarker_candidates_for_multiple_myeloma
Caption: GSE24371 and GSE49261 associated with MM were retrieved from publicly available GEO repository (Table **S1**)  Supplementary Information 1
Genes (153): CAT, ENG, RAD54L, ABCB1, TCN1, MMP8, CCNA2, LPL, RB1, FYN, JUN, MIB1, HLA-E, HSPA8, DUSP1, IL1A, ITGAM, ITGA5, NCOA3, ITGA3, CFLAR, IL18, PDGFRA, RPS4X, SLPI, MCM7, IGF2, LAP3, LEPR, MCL1, FLT3, TNC, EIF2AK3, DHPS, PTX3, PRKCH, RPL9, ATF6, MKI67, CYP1B1, ITGA4, HMGA2, HOXA9, TNFSF13B, CD4, SLC16A1, MMP9, EGR1, IL4R, STAT1, LTF, FGFR1, ATM, DKK1, APAF1, HGF, HMOX1, HNRNPH1, CA2, EEF1A2, ENO1, SNCA, APOC1, CDKN1A, ANPEP, TXN, LDHA, SDC1, CTSE, EREG, CANX, TOP2A, POLD1, CD274, PTK2, CAV1, XBP1, IGF1, CD68, PTP4A3, CEACAM6, RRM1, CD36, CD38, MSH6, MME, PECAM1, CCL3, EXO1, ANGPT1, S100A9, ABCG2, MCM4, ZNF217, MSH2, RPS6, ANXA3, HHEX, HSPA5, MTDH, CDKN2A, HPS4, PARP1, FOXO3, CXCL1, HINT1, TUBB, TLR4, PLA2G7, TFRC, TRPS1, LCN2, GTF2A1, PCNA, ETS2, ANAPC13, FABP4, SLC28A3, GADD45A, TPD52, EIF1AX, SLC29A1, VCAM1, CXCL12, PLAUR, KPNA2, EIF2S1, CP, STAB2, CHI3L1, CDK1, HLA-A, ANXA2, B2M, ODC1, TLR2, VDR, DNAJA4, DEFB1, MBP, HP, EZR, TPM1, ALDH1A1, BAALC, WFS1, BRCA1, IRF4, HBEGF, CD24, NRAS, PSEN2, COL23A1

Column: 41598_2021_90424_MOESM1_ESM.xls-Table_S18-Table_S18_TF-gene_biomarker_regulatory_network_in_multiple_myeloma
Caption: GSE24371 and GSE49261 associated with MM were retrieved from publicly available GEO repository (Table **S1**)  Supplementary Information 1
Genes (5): CDKN1A, IGF1, MKI67, MMP9, CDKN2A

Column: 41598_2021_90424_MOESM1_ESM.xls-Table_S19-Unnamed_10
Caption: GSE24371 and GSE49261 associated with MM were retrieved from publicly available GEO repository (Table **S1**)  Supplementary Information 1
Genes (142): WDR5, NFYB, BMAL1, MAPK14, STAG1, JUN, TFAP2A, CHD1, TAF7, CHD2, BRD4, KDM2B, HES1, SMC1A, TFAP2C, TLX1, MAZ, TBP, STAT3, TLX3, PBX1, TAF15, TRIM24, PML, TCF7L2, TRIM25, FOXK1, FLI1, JUND, MYC, PBX3, CEBPB, HIF1A, TAF1, ERG, TRRAP, MNT, SMAD1, FOXA1, SP1, BHLHE40, SRF, HDAC1, UBTF, PIM1, CXXC1, MXI1, RARA, RELA, ELF1, SETD1A, LEO1, SUPT5H, ING2, E2F4, NFE2, CCNT2, AR, NOTCH1, TFAP4, KMT2D, NFYA, EHMT2, PAF1, SPI1, GTF2I, TCF12, ESR1, LARP7, MYCN, KDM5B, STAT1, CCND1, NKX3-1, TRIM28, FGFR1, GTF2B, ELK1, ZBTB7A, POU2F2, CREB1, KDM4C, GATA1, RBBP5, E2F1, SUMO2, CDK9, ZBTB48, CDK8, RCOR1, KMT2A, EP300, E2F2, NKX2-5, NANOG, RAD21, E2F6, GATA2, CREBBP, BMPR1A, PHF8, CTCFL, MAX, HCFC1, RUNX3, E2F3, REST, SREBF2, KLF1, ZNF143, AFF4, CNOT3, TP53, HMGN3, SMAD3, NRF1, CHD8, SAP30, TAL1, NR3C1, GATA3, EZH2, HEY1, SIN3A, EP400, YY1, BCL6, STAT5B, BCOR, TCF3, ATF3, FOXA2, EGR1, TAF3, ASXL1, SMC3, ZNF384, IRF1, ETS1, CTCF, RUNX1, CBFB

Column: 41598_2021_90424_MOESM1_ESM.xls-Table_S19-Unnamed_20
Caption: GSE24371 and GSE49261 associated with MM were retrieved from publicly available GEO repository (Table **S1**)  Supplementary Information 1
Genes (11): E2F2, TLX1, MYCN, ESR1, MAPK14, MYC, NKX2-5, TLX3, E2F1, E2F3, E2F7

Column: 41598_2021_90424_MOESM1_ESM.xls-Table_S19-Unnamed_30
Caption: GSE24371 and GSE49261 associated with MM were retrieved from publicly available GEO repository (Table **S1**)  Supplementary Information 1
Genes (58): CEBPB, SP1, HIF1A, NFKB1, GABPA, BRD1, ICE1, EHF, GATA1, EP300, KHSRP, MED1, NR3C1, TP63, EGR1, KAT7, PPARG, MYC, STAT3, DNMT3A, TP53, TCF12, CDX2, BRPF3, AR, ESR1, TRIM32, LIN28A, RELB, E2F1, FOXA1, ETV1, KLF4, AGO2, KDM5B, KLF11, EHMT2, GATA3, PHF8, MAX, ELF1, EOMES, TEAD4, YAP1, YY1, KLF5, E2F6, LARP7, IL6, TFAP2C, TFAP4, GTF2I, KDM2B, FOXO3, TCF7L2, KLF1, LIN28B, SNAI2

Column: 41598_2021_90424_MOESM1_ESM.xls-Table_S19-Unnamed_40
Caption: GSE24371 and GSE49261 associated with MM were retrieved from publicly available GEO repository (Table **S1**)  Supplementary Information 1
Genes (62): HIF1A, LARP7, KLF1, CREB1, BRD4, AR, BRD3, NFE2L2, KDM5B, SMC3, NFKB1, HDAC3, TAF1, NFE2, MAZ, BCOR, JUN, ZNF263, SRF, MAX, NFATC1, MYCN, BACC1, ESR1, STAT1, NRF1, E2F3, E2F6, CTCFL, TRIM28, RUNX3, RAD21, NR2F1, ZNF143, SUMO2, SUPT5H, TCF12, STAG1, PPARG, LMO2, ETS1, RELA, KDM2B, NELFE, CTCF, TAL1, ERG, MYC, GATA1, SP1, FLI1, GTF2I, PBX1, TCF3, PAX5, E2F1, EGR3, RUNX2, SMC1A, EP300, RUNX1, GABPA

Column: 41598_2021_90424_MOESM1_ESM.xls-Table_S19-Unnamed_50
Caption: GSE24371 and GSE49261 associated with MM were retrieved from publicly available GEO repository (Table **S1**)  Supplementary Information 1
Genes (140): BMAL1, YAP1, SRF, GATA3, STAT3, TBP, MED1, SOX2, KDM5B, TCF4, NR1H3, KDM2B, RARA, TRIM28, FOXA1, KLF11, FOS, TAF1, JUN, REST, GABPA, TAL1, HOXA4, KDM4C, ATF3, SPI1, MYC, MAFK, SP1, GATA4, SNAI2, NFYA, WDR5, RFX5, RAD21, KLF5, RELA, E2F4, KDM4A, KLF1, PML, GATA1, NR3C1, USF2, HIF1A, NFE2, SUMO2, ING2, FOSL2, NFYC, KLF2, TCF7L2, MAX, BHLHE40, ETS1, CHD2, MYB, KMT2A, FLI1, RBBP5, TBL1XR1, ESR2, NR2F1, NR2F2, ING5, RCOR1, ERG, TCF3, NCOA1, CTCF, LARP7, YY1, SUPT5H, HEY1, NRF1, STAG1, BRD3, EP300, DAXX, NELFE, HIRA, BRD4, NOTCH1, HDAC1, MITF, LMTK3, MYCN, PHF8, ELF1, ZEB1, IRF1, TAF3, JUND, TFAP2A, ATF2, HMGN3, SFPQ, ESR1, MXI1, USF1, E2F6, HCFC1, BRCA1, E2F1, DNMT1, TFAP2C, ZNF143, CXXC1, CHD8, FOXA2, ZFP42, STAT1, SIN3A, BCOR, BRPF3, MBD3, BCL6, CBX3, AR, TET2, GTF2I, RUNX1, MEN1, TP53, HOXC9, RUNX3, CREB1, ATF1, TEAD4, KMT2D, RUNX2, CNOT3, CDK9, MAFF, WWTR1, RBPJ, NR1H2, EGR1, NFKB1, KDM1A

Column: 41598_2021_90424_MOESM1_ESM.xls-Table_S19-Unnamed_60
Caption: GSE24371 and GSE49261 associated with MM were retrieved from publicly available GEO repository (Table **S1**)  Supplementary Information 1
Genes (70): JUND, E2F1, EGR1, NRF1, GATA6, ATF1, FLI1, YY1, HDAC2, BHLHE40, EPAS1, HDAC1, PAX5, EP300, MAZ, MYC, NR3C1, MXI1, ERG, TEAD4, JUN, RFX5, MAX, SIN3A, NELFE, CREB1, ETS1, SOX9, NR2F2, ELF1, FOXO3, AR, NR4A1, RELA, SP1, TAF1, HIF1A, NFE2, SREBF1, BRD3, HMGN3, SUPT5H, FOXP2, BRD4, NCOR1, ING2, RUNX1, FOXA1, SPI1, CDK9, GTF2B, SUMO2, ATF3, TRIM28, GATA1, STAT1, KLF1, HEY1, EZH2, BMAL1, ICE1, TBP, USF1, PPARG, SMAD3, KDM5B, GABPA, USF2, HDAC3, SMAD2

Column: 41598_2021_90424_MOESM1_ESM.xls-Table_S19-Unnamed_70
Caption: GSE24371 and GSE49261 associated with MM were retrieved from publicly available GEO repository (Table **S1**)  Supplementary Information 1
Genes (105): GATA2, SAP30, ASXL1, ZNF384, ATF1, HIF1A, BCL6, KLF11, GTF2I, ING5, RBL2, KDM2B, GATA3, BRPF3, FOXM1, HDAC1, CTCF, PML, LARP7, BRCA1, ETS1, KMT2D, TBP, ZNF143, E2F3, SRF, BMAL1, SNAI2, SUPT5H, TCF3, E2F1, NELFA, JUND, KDM5B, EP300, STAT1, PSIP1, CDK9, RBBP5, RNF2, PHF8, BRD3, CHD2, MXI1, ZBTB33, BRD1, MBD3, YY1, TAF1, AFF1, LEO1, STAT5B, SIN3A, TCF12, KLF1, CREB1, ING2, NELFE, KLF5, SMARCA4, RELA, CXXC1, GABPA, FOXA2, ERG, IRF1, SP1, PAF1, NOTCH1, SUMO2, EGR1, CBX3, NRF1, CTCFL, MYBL2, PAX5, HEY1, E2F4, TP53, KAT7, POU2F2, RUNX1, MED1, WDR5, RCOR1, MAX, CNOT3, GATA1, TRIM25, FOXA1, TCF4, CEBPB, STAT3, BRD4, TRIM24, MAZ, HCFC1, SPI1, FLI1, CHD8, STAG1, MYB, RBPJ, TCF7L2, KMT2A
